Paper: PMC8894724
Gene lists read by software from the paper's tables and supplementary files (Rummagene). Names were converted to human gene symbols, whatever the organism studied; row order is not kept.

Column: Table1.DOCX-0-Genes
Caption: Click here for additional data file
Genes (40): BRD4, ATF2, KAT7, EP300, HDAC2, SIRT6, SIRT7, CREBBP, NCOA2, KAT6A, HDAC7, HAT1, CLOCK, HDAC8, SIRT3, HDAC1, HDAC6, HDAC3, HDAC9, TAF1, HDAC10, KAT2A, BRDT, KAT5, SIRT4, KAT6B, BRD3, CIITA, KAT2B, BRD2, SIRT5, SIRT1, HDAC4, NCOA3, OGA, NCOA1, KAT8, HDAC5, SIRT2, HDAC11

Column: Table2.DOCX-0-gene
Caption: Click here for additional data file
Genes (43): NCCRP1, UBD, AVPR2, RBPJL, THBS4, CCL13, IGLON5, ANKLE1, MMP12, FGF19, LRRC4B, ZIC2, SST, VNN1, ARHGAP40, CCL20, COL9A3, FLNC, GFRA3, SFRP5, CYP2W1, H1-2, INA, RYR1, COL2A1, COL26A1, CPLX2, HOXA9, PLXNA4, RSPO4, NLRP7, TAS1R3, CD22, TMEM100, TKTL1, MMP1, NOTUM, KCNG1, UPK2, MUC4, LRP4, KRTDAP, NKAIN4
